Paper: PMC11659826
Gene lists read by software from the paper's tables and supplementary files (Rummagene). Names were converted to human gene symbols, whatever the organism studied; row order is not kept.

Column: ijmsv22p0053.nxml-Table_1-Gene
Genes (5): GPX4, JUN, NCOA4, SLC7A11, TFRC
